Paper: PMC6894971
Source: Rummagene, which extracts columns of genes from supplementary tables. Genes are given as human symbols even where the study used another organism, and not in the table's order.

Column: asj-2019-0073.nxml--Genes
Caption: conformation. Dockings of the NG and Nar compounds are summarized in Tables 2 and **3**  Molecular docking interactions of naringenin with their binding energyIL10COL1A1BCL2CASP3CASP9COMTIGFR1RIL1AIL6IL18RAPIL181MMP2MMP3MMP9PARK2SPARCVDRACANADAMTS5
Genes (25): CASP3, COL9A1, IL6, IL10, ACAN, IL18R1, IL1A, BCL2, COL9A2, MMP3, THBS2, COMT, ADAMTS5, COL11A2, PRKN, IGF1R, COL11A1, COL9A3, CASP9, MMP9, IL18RAP, VDR, COL1A1, SPARC, MMP2

Column: asj-2019-0073.nxml--Gene_name
Genes (17): CASP3, MMP9, IL18RAP, MMP3, IL6, ADAMTS5, PRKN, IL10, SPARC, IL1A, COMT, VDR, CASP9, MMP2, BCL2, COL1A1, ACAN
